Source: Rummagene, which extracts columns of genes from supplementary tables. Genes are given as human symbols even where the study used another organism, and not in the table's order.

Genes (16): ABCG2, CCND1, CD34, CD44, CDH1, EGFR, ETS1, FLT1, GJA1, HIF1A, HNF4A, JAG1, LOX, PDGFRB, STAT1, TJP1
Column: 40364_2023_505_MOESM1_ESM.pdf-3-Gene
Caption: as input for the DESeq2 R/Bioconductor package for further analysis (Additional File 1: Fig. **S1**)  Supplementary Material 1

Paper: PMC10268489
